Paper: PMC12623768
Gene lists read by software from the paper's tables and supplementary files (Rummagene). Names were converted to human gene symbols, whatever the organism studied; row order is not kept.

Column: 41536_2025_439_MOESM1_ESM.docx-6-Genes
Genes (16): BRCA1, CCNB1, CCNB2, CCND1, CCND2, CCNE2, CDC16, CDK1, CDK2, CDK3, CDK4, CHEK1, GAPDH, MCM3, SMARCA4, TCEAL1
